Paper: PMC10993053
Gene lists read by software from the paper's tables and supplementary files (Rummagene). Names were converted to human gene symbols, whatever the organism studied; row order is not kept.

Column: CTM2-14-e1628-s001.docx-1-Gene_symbol
Genes (20): IGF2BP3, ULK1, IGF2BP2, LRP1, WDR27, NLGN2, METTL3, MEGF6, METTL14, EEF1A2, ALKBH5, GAPDH, FTO, AGAP1, DDX21, TTYH3, NLRC3, BRD4, PDGFRB, CUX2

Column: CTM2-14-e1628-s001.docx-3-TABLE_S4_The_list_of_123_SE-related_genes_in_AML
Genes (18): ANXA4, BRD2, ARID2, BMI1, ANP32A, AFF1, BLM, ARHGEF2, ARHGAP4, ATP8B4, BCOR, AZIN1, BARX1, ARID1A, BAHCC1, AZU1, GRK2, BCL11A

Column: CTM2-14-e1628-s001.docx-3-TABLE_S4_The_list_of_123_SE-related_genes_in_AML_1
Genes (16): CELF2, DUSP6, CITED2, CTDSP1, CLIC1, CRADD, DACH1, CDKN2C, DUSP10, CDKN1B, DNAJB12, DENND2D, CNOT6L, DAD1, DDIT4, CPEB2

Column: CTM2-14-e1628-s001.docx-3-TABLE_S4_The_list_of_123_SE-related_genes_in_AML_2
Genes (18): GNA15, ICOSLG, HNRNPL, FLT3, HNRNPF, ELF1, HNRNPU, F3, HLX, HOMER3, ERLIN1, GFI1, H1-2, H4C2, DRC8, HMX2, ETV6, H2BC5

Column: CTM2-14-e1628-s001.docx-3-TABLE_S4_The_list_of_123_SE-related_genes_in_AML_3
Genes (15): KLF16, IGF2BP2, JARID2, ADGRL2, KAZALD1, IGF2BP3, JUNB, LYST, LAIR1, ITGAL, LAT2, LCP1, LY86, IRX3, JUND

Column: CTM2-14-e1628-s001.docx-3-TABLE_S4_The_list_of_123_SE-related_genes_in_AML_4
Genes (14): RUNX2, REEP3, RREB1, MBP, PCDHGC5, PLEKHO1, MEF2D, PTPN7, RCSD1, PTMA, MYB, RASA3, MEF2C, MEIS1

Column: CTM2-14-e1628-s001.docx-3-TABLE_S4_The_list_of_123_SE-related_genes_in_AML_5
Genes (15): TARBP1, SELPLG, TNRC18, SPN, SENP6, USP31, SRGN, SLC39A10, SSBP4, UBASH3B, TBCC, TBC1D5, SREBF1, TTYH3, SLC25A13

Column: CTM2-14-e1628-s001.docx-3-TABLE_S4_The_list_of_123_SE-related_genes_in_AML_6
Genes (13): CDK6, ZMIZ1, ZFP36, ID2, E2F3, ZNF521, MAP3K1, IRF2BP2, SATB1, SATB2, USP4, EEF1A1, XBP1
